Paper: PMC3782046
Gene lists read by software from the paper's tables and supplementary files (Rummagene). Names were converted to human gene symbols, whatever the organism studied; row order is not kept.

Column: JEM_20130252.pdf-8-Gene_name
Genes (30): MAP1LC3B, ATG7, PDK2, ENO1, TPI1, PFKFB1, PDK1, PDK3, PGK2, TIGAR, PFKFB2, LDHB, LDHA, GPI, PGK1, ENO2, HK1, PMAIP1, PGM1, HK2, PGM3, ATG5, PGM2, GAPDH, PFKM, BBC3, PFKFB4, ENO3, PKM, MTOR
